Source: Rummagene, which extracts columns of genes from supplementary tables. Genes are given as human symbols even where the study used another organism, and not in the table's order.

Genes (45): AHDC1, AKAP8L, CELF6, CIRBP, CPSF6, CPSF7, DAZAP1, DLX3, EWSR1, FIGN, FUS, HNRNPA1, HNRNPA1L2, HNRNPF, HNRNPH1, HNRNPH3, HNRNPK, HNRNPR, HNRNPUL1, HNRNPUL2, MATR3, MEX3A, NONO, NUDT21, PCED1A, PSPC1, RBM12, RBM14, RBM3, RBM4B, RBM7, RBMX, RUNX3, SFPQ, SMAD6, SNRNP70, SNRPA, SNRPC, SRSF10, SS18L1, TSLIG3A, U2AF1, U2AF2, UBAP2L, ZC3H6
Column: supp_jcb.201504117_JCB_201504117_TableS1.xls-Tabelle1-gene_name
Caption: Supplemental Material

Paper: PMC4539981
